Source: Rummagene, which extracts columns of genes from supplementary tables. Genes are given as human symbols even where the study used another organism, and not in the table's order.

Genes (7): HOXB6, HOXB7, HOXB8, HOXB9, HOXC5, HOXC6, HOXC9
Column: 41467_2025_67725_MOESM1_ESM.pdf-5-Unnamed_8

Genes (1773): A4GALT, AAMDC, ABCB1, ABCC4, ABHD14A, ABHD14B, ABRAXAS1, ABTB2, ACOT9, ACSL3, ACTG1, ACTL8, ACTN2, ACTR1A, ACTR1B, ADAMTS3, ADAMTS5, ADAMTSL4, ADAP1, ADCYAP1, ADD3, ADGRA2, ADISSP, ADRA2C, ADSS1, AFG2B, AFMID, AFTPH, AGPAT2, AHNAK, AHR, AHRR, AHSA1, AIF1L, AIG1, AIP, AKAP13, AKNA, AKT1, ALDH18A1, ALDOB, ALG2, ALKAL1, ALKBH3, ALKBH7, AMACR, AMFR, AMIGO2, AMY2B, ANAPC15, ANAPC16, ANKAR, ANKRD13A, ANKRD13B, ANKRD31, ANKRD39, ANKRD40, ANKRD42, ANKS3, ANOS1, ANP32B, ANXA6, AOC2, AOC3, AOPEP, AP2S1, AP5Z1, APBB2, APC2, APEX1, APOBEC3G, ARAF, ARHGAP18, ARHGAP22, ARHGAP29, ARHGAP4, ARHGEF10L, ARHGEF17, ARHGEF28, ARHGEF40, ARL6IP4, ARLN, ARPC1B, ARPC4, ASIC1, ASPHD1, ASPRV1, ATAD3B, ATF5, ATF7, ATF7IP2, ATG101, ATG16L1, ATL2, ATP1A2, ATP5F1C, ATP5F1D, ATP5F1E, ATP5MC2, ATP5MG, ATP5PB, ATP5PO, ATPAF2, ATXN1, AVEN, AZU1, B3GALT4, B3GNT2, B3GNT4, B4GALT7, BAAT, BABAM2, BACC1, BAG1, BAG2, BANP, BARD1, BBLN, BBS5, BCL11B, BCL2, BCL9L, BEND7, BEX2, BFAR, BIN1, BIN3, BLMH, BLOC1S1, BLOC1S3, BLVRA, BLZF1, BMP1, BMP2, BMP2K, BMP7, BMP8B, BMPR1B, BORCS7, BORCS8, BPHL, BRCA2, BRD9, BRI3, BRK1, BTF3, C11orf87, C12orf57, C19orf38, C1QL1, C1orf54, C20orf96, C22orf23, C2orf42, C2orf66, C5orf22, C6orf118, C6orf52, C6orf62, C8orf88, CA11, CACNA2D2, CACNB3, CACTIN, CADM1, CALD1, CALHM6, CALML4, CAMK1D, CAMK4, CAP2, CARD9, CASD1, CASZ1, CBR3, CBX2, CBX3, CBX7, CCBE1, CCDC112, CCDC137, CCDC146, CCDC15, CCDC181, CCDC183, CCDC62, CCDC7, CCDC74B, CCKBR, CCL2, CCL25, CCND2, CCNDBP1, CCNI, CCNYL1, CCP110, CCPG1, CCR6, CD247, CD47, CD81, CD9, CDC42EP1, CDC42EP5, CDC42SE1, CDC6, CDH2, CDH24, CDH9, CDHR1, CDHR3, CDK10, CDK17, CDK18, CDKN1C, CDR2, CEBPA, CEBPZOS, CENPV, CEP120, CEP295, CEP70, CEP83, CERS2, CERS4, CFAP119, CFAP184, CFAP53, CFAP65, CFAP91, CFL2, CGN, CHCHD2, CHCHD5, CHCHD7, CHMP2A, CHMP3, CHMP6, CHPF2, CHPT1, CHRNA7, CHRNB4, CHST2, CHURC1, CIB2, CILP2, CIMAP1B, CINP, CIRBP, CISD3, CKS2, CLCN6, CLIC1, CLIC4, CLIP3, CLNS1A, CLSPN, CLSTN2, CLTA, CMC4, CMYA5, CNDP2, CNGB1, CNN3, CNNM1, CNOT6L, CNTFR, CNTN4, CNTN6, CNTNAP3B, CNTNAP4, COG6, COL13A1, COL18A1, COL1A1, COL25A1, COL5A1, COL6A2, COLEC12, COLGALT2, COMMD1, COMMD4, COMMD7, COMMD9, COPB2, COPG2, CORO2A, COX4I1, COX6B1, COX7A2, COX7C, CPEB3, CPNE3, CPNE8, CPNE9, CPPED1, CPQ, CPXM1, CRABP1, CRABP2, CRACR2B, CRAT, CRTC3, CSNK1E, CSNK2B, CSRP1, CST3, CTBP1, CTBS, CTC1, CTNNB1, CTNNBIP1, CTR9, CTTN, CTXN3, CUEDC2, CWC25, CXXC5, CYB561D1, CYB5D1, CYGB, CYLD, CYP51A1, CZIB, DAB2IP, DACT2, DACT3, DAGLA, DARS1, DBF4, DBNDD2, DCC, DCPS, DCTD, DCTN2, DCTN3, DCTN6, DCXR, DDAH2, DDRGK1, DDT, DDX11, DDX50, DGCR6, DGKB, DGKK, DHPS, DHRS12, DHRS7, DHRSX, DIXDC1, DKK3, DKKL1, DLC1, DLG1, DLG2, DLG4, DLG5, DLK1, DLL4, DLX5, DMAC2L, DMRTA1, DNAH10, DNAH12, DNAH2, DNAI7, DNAJA3, DNAJA4, DNAJB4, DNAJB9, DNAJC10, DNAJC17, DNAJC18, DNAJC25, DNAJC4, DNAJC9, DNMT3A, DNPH1, DOC2B, DOCK10, DOCK6, DOHH, DOK1, DONSON, DOP1B, DPAGT1, DPH2, DPM1, DPP9, DPYD, DRC12, DRC4, DRC8, DRG2, DSEL, DSG2, DTD1, DUSP15, DUSP2, DUSP9, DUT, DYNC1I1, E4F1, EAF2, EBLN2, EBPL, ECEL1, ECI1, EDEM3, EEF1A2, EEF1B2, EEPD1, EFNA1, EFNA5, EGFL7, EGR1, EHD4, EIF1AY, EIF2A, EIF2AK2, EIF2S3, EIF3E, EIF3K, EIF5, ELAC2, ELOB, ELOVL6, ELP4, EME1, EML5, EMP2, ENDOD1, ENOX2, ENPP1, ENTPD3, ENTREP1, EOLA1, EPHA3, EPHA4, EPHB3, ERBB2, ERBB3, ERCC1, ERO1B, ERP44, ESCO1, ESD, ESPN, ESRRA, ESYT1, ESYT3, ETF1, ETFB, ETV1, EVC, EVL, EXD3, EXO5, EXOC3, EXOC3L1, EXOC4, EXOC8, EZH1, F12, FAAP20, FAAP24, FABP7, FAH, FAHD2B, FAM107B, FAM120C, FAM131C, FAM161B, FAM227A, FAM229A, FAM50B, FAM89A, FAM89B, FAT1, FAU, FBF1, FBLN1, FBP1, FBXO17, FBXO2, FBXW4, FCGRT, FERRY3, FGF1, FGF13, FGF2, FGF5, FHL2, FHL3, FIBP, FIGN, FIGNL2, FIS1, FKBP1B, FKBP5, FKBP9, FLOT1, FLRT1, FMC1, FN3K, FNDC5, FOSB, FOXN2, FOXP2, FPGS, FREM1, FRMD3, FRMD5, FSD1, FSIP1, FSTL1, FUOM, FUT4, FXN, FXYD1, FXYD5, FXYD6, FXYD7, GABARAP, GABRB2, GADD45GIP1, GALK1, GALK2, GALNT10, GALNTL5, GALNTL6, GALR1, GAMT, GAN, GAPDH, GARNL3, GATD3, GCC1, GCHFR, GCNA, GDAP1L1, GDAP2, GDF11, GDI2, GEMIN8, GET3, GGA3, GINM1, GIT1, GK, GLA, GMIP, GMPR2, GNAS, GNB2, GNB4, GNG10, GNG12, GNG7, GOLGA3, GOLGA4, GOLGA5, GOLGB1, GOLPH3L, GOLT1B, GPHRB, GPR157, GPR176, GPR22, GPR3, GPR61, GPR63, GPR68, GPR83, GPSM1, GRB14, GRIA3, GRIK3, GRIN2B, GRIN3A, GRM3, GRM5, GRN, GSE1, GSN, GSTA4, GSTM2, GSTM3, GSTM4, GSTP1, GSTZ1, GTF2H1, GTPBP10, GTPBP8, GUCA1B, GZF1, H1-0, H2BC15, H3-3A, H3-3B, H3-7, H3C6, H4C16, H4C8, H6PD, HABP4, HACD1, HADHA, HAGH, HAGHL, HAUS4, HBD, HCFC1R1, HDAC6, HDAC9, HDDC2, HEBP1, HEBP2, HES4, HES7, HIF3A, HIGD2A, HINT1, HMGN2, HNRNPA1, HNRNPA1L3, HNRNPM, HOXC5, HOXC6, HOXC8, HPX, HRC, HRK, HS1BP3, HS6ST3, HSPA1A, HSPA1L, HSPB8, HSPH1, HTR1E, HTR2A, HYCC2, HYDIN, HYI, IAH1, ICA1, IDH3G, IDI1, IDNK, IFFO1, IFI27L1, IFI27L2, IFIT1, IFT46, IFTAP, IGFBP4, IGFBP6, IGFBPL1, IL11RA, IMMP2L, IMMT, INF2, INKA2, INO80B, IPO11, IQCC, IQCJ-SCHIP1, IRAG1, IRF2BPL, IRS2, IRX5, ISLR2, ITGA10, ITGA3, ITGA4, ITGAE, ITGB1, ITGB3BP, ITPA, ITPRIPL2, JAK2, JMJD6, JOSD2, JUNB, JUND, JUP, KANK4, KAT6B, KBTBD8, KCNC2, KCNH1, KCNH5, KCNIP1, KCNJ12, KCNJ5, KCNK1, KCNMB2, KCNN1, KCNQ5, KCNS3, KCTD16, KCTD21, KDELR1, KDM4D, KDM5B, KHK, KIAA0513, KIAA0825, KIAA1217, KIF13A, KIF13B, KIF20B, KIF21A, KIT, KLF16, KLHL28, KLHL5, KPTN, KREMEN1, KTI12, L1CAM, LAMA1, LAMP5, LAPTM4A, LARGE1, LARP4, LAYN, LCA5L, LDAF1, LDHA, LDHB, LDLRAD3, LDLRAD4, LDOC1, LEFTY1, LETMD1, LGALS1, LGALS3, LGI1, LGI2, LGI4, LHFPL2, LHFPL5, LIFR, LIG1, LIG4, LIN54, LINGO3, LINS1, LIX1L, LMCD1, LMLN, LONP1, LOXL3, LPCAT2, LRATD1, LRP11, LRRC2, LRRC36, LRRC59, LRRC61, LRRC75A, LRRC75B, LRRC8A, LRRFIP1, LRRN1, LRRN2, LRTM3, LSAMP, LSG1, LSM2, LSM7, LSMEM1, LST1, LTBP4, LURAP1L, LUZP1, LY6E, LYRM4, LYSMD1, LYSMD3, LZTFL1, LZTS1, MACROD1, MAD2L2, MAFA, MAML3, MAP2K2, MAP3K13, MAP3K9, MAPK12, MAPK3, MAPK8IP2, MAPKAPK2, MB21D2, MCAM, MCC, MCF2L2, MCHR1, MCM6, MCMBP, MCTP1, MDK, MDP1, MED12, MED16, MEGF6, MFHAS1, MGARP, MGAT1, MGST2, MIF, MIGA2, MINAR2, MIPEP, MKNK1, MKRN2, MKRN3, MLLT6, MLXIPL, MMAA, MMP16, MMP17, MMP24OS, MMUT, MOCS1, MOSPD3, MOV10, MPG, MPST, MPV17, MRAP2, MRPL21, MRPL30, MRPL43, MRPL45, MRPL48, MRPL54, MRPS15, MRPS21, MSANTD4, MSRB1, MSRB2, MT-CO1, MT-ND4, MT-ND5, MT1X, MTFR1, MTTP, MVB12A, MVK, MX1, MXRA7, MYADM, MYCN, MYG1, MYL12B, MYL5, MYL6, MYL6B, MYO1C, MYOZ3, MYRIP, MZT2A, MZT2B, N4BP2L1, NAA10, NAA38, NAA50, NACA, NACAD, NAGPA, NBDY, NCALD, NCAN, NCBP1, NCEH1, NCOA7, NCOR2, NCR3LG1, NDEL1, NDFIP1, NDRG2, NDRG3, NDUFA11, NDUFA13, NDUFA7, NDUFB10, NDUFB11, NDUFB4, NDUFB7, NDUFB8, NDUFS2, NDUFS4, NDUFS6, NDUFS7, NECTIN2, NEFM, NEK4, NEK7, NENF, NEURL1, NEURL2, NEUROG2, NFATC1, NFIC, NGB, NGEF, NHLH2, NHSL1, NICN1, NICOL1, NID1, NIM1K, NIPSNAP2, NIPSNAP3A, NIPSNAP3B, NIT2, NKAIN2, NKAIN4, NKRF, NKX6-2, NLGN4X, NME2, NME3, NMRAL1, NOC3L, NOCT, NOL3, NOL4L, NOL6, NOL8, NOLC1, NOM1, NOP58, NOS1, NPAT, NPB, NPDC1, NPIPA5, NPIPB15, NPM1, NPM2, NPPA, NPR3, NR1H3, NR4A2, NRG1, NRGN, NRIP1, NRM, NRP1, NRSN1, NRXN3, NSMF, NT5C, NT5C3B, NTNG1, NTNG2, NTS, NUBP1, NUCB1, NUDT14, NUDT2, NUDT8, NUP210L, NUP58, NUP93, NUP98, NUS1, NUTF2, NXF1, NXN, NXPH4, NXT2, NYAP1, OBSL1, ODAD4, ODAPH, ODF2, OGFOD1, OGFOD3, OLA1, OLIG1, OLIG2, OPHN1, OPRD1, OPTN, ORC6, OSTC, OTUD3, OXNAD1, P2RX5, P2RX7, P2RY1, PABPN1, PACS2, PAFAH1B3, PAIP2B, PALM, PAQR8, PAQR9, PARD6G, PARK7, PARM1, PARVB, PBX2, PCBD1, PCBP2, PCBP3, PCCB, PCDH1, PCDHB15, PCIF1, PCOLCE, PCOLCE2, PCSK5, PDE1B, PDE1C, PDE4C, PDE5A, PDGFA, PDGFB, PDGFRB, PDK2, PDLIM1, PDLIM2, PDLIM4, PDZD11, PDZRN3, PECR, PEMT, PERP, PEX12, PEX7, PFDN4, PFDN5, PFKFB2, PGAM5, PGAP2, PGBD4, PGD, PGLS, PHAF1, PHF19, PHF20L1, PHGDH, PHKG1, PHOX2B, PHYH, PHYHIP, PIGW, PIGZ, PIH1D1, PIK3CB, PIK3R3, PILRB, PIN1, PIP4K2C, PIPOX, PIRT, PKIG, PKP2, PLA2G15, PLAGL1, PLAT, PLCB2, PLCH2, PLCXD2, PLCXD3, PLD2, PLEKHA4, PLIN2, PLP1, PLP2, PLPP4, PLSCR1, PLSCR3, PMF1, PMM1, PMP22, PMPCB, PNCK, PNKD, PNMA5, PNMA8C, PODNL1, POFUT2, POLA2, POLD4, POLK, POLR1B, POLR1D, POLR2I, POLR2J, POLR2J2, POLR3B, POMZP3, POSTN, POU5F1, PPARGC1A, PPAT, PPDPF, PPEF1, PPIB, PPM1N, PPP1R16A, PPP1R17, PPP2R1B, PPP2R5A, PRADC1, PRCD, PRDM8, PRDX2, PRELID2, PRICKLE1, PRIMA1, PRKAB1, PRKACA, PRKCD, PRKD2, PRLR, PRMT1, PRNP, PROSER2, PROX1, PRPH, PRR7, PRSS23, PRSS27, PRSS3, PRTG, PRXL2B, PRXL2C, PSMA1, PSMA4, PSMB1, PSMB5, PSMC3IP, PSMD9, PSME1, PSME2, PSPH, PTGER4, PTGFR, PTH2, PTK2, PTMA, PTN, PTP4A3, PTPN3, PTPN9, PTPRG, PTPRH, PTPRR, PTRHD1, PUS1, PXN, PYGL, PYGO1, QDPR, QPCT, QTMAN, R3HDM2, RAB11FIP1, RAB13, RAB1B, RAB27A, RAB35, RAB39A, RAB3IP, RAB4A, RAB4B, RAB5A, RABAC1, RABGEF1, RACGAP1, RACK1, RAD18, RAD51AP2, RALB, RALGDS, RAMP1, RAMP2, RAP1GAP2, RAPGEF4, RARA, RARG, RARRES2, RARS1, RASD1, RASGEF1C, RASGRF1, RASL10B, RASSF2, RBM15, RBM24, RBM45, RBMS1, RBP1, RBPMS2, RBX1, REC8, RECK, RECQL, RECQL4, RELT, REPS2, RERG, RET, RETREG1, REX1BD, RFLNB, RFXAP, RGPD5, RGS11, RGS2, RGS8, RGS9, RGS9BP, RHBDD1, RHOC, RIDA, RIIAD1, RILP, RIMS3, RIPOR2, RNASEH2B, RNASEK, RND2, RNF185, RNF212, RNF213, RNF6, RPH3AL, RPL10, RPL11, RPL12, RPL13, RPL14, RPL15, RPL18, RPL19, RPL22, RPL22L1, RPL23, RPL23A, RPL24, RPL26, RPL28, RPL29, RPL30, RPL32, RPL34, RPL35A, RPL36, RPL36A, RPL36AL, RPL37, RPL37A, RPL39, RPL39L, RPL41, RPL5, RPL6, RPL7A, RPL8, RPLP1, RPS10, RPS12, RPS14, RPS15, RPS15A, RPS19, RPS21, RPS23, RPS24, RPS25, RPS27A, RPS28, RPS29, RPS3, RPS3A, RPS4X, RPS4Y1, RPS7, RPS8, RRAS, RRN3, RRP12, RRP1B, RRS1, RTN4RL2, RYR2, S100A10, S100A13, S100A4, S100A6, S1PR1, SAFB2, SAMD11, SAMD14, SAMD3, SAMD5, SAP30L, SAR1A, SASH1, SAT2, SAXO4, SBNO1, SCCPDH, SCHIP1, SCN5A, SCPEP1, SCRN2, SCRT2, SCX, SDSL, SEC11A, SEC16A, SEC23B, SELENOW, SEMA3A, SEMA3D, SEMA7A, SEPTIN1, SEPTIN4, SEPTIN6, SERPINF1, SESN2, SET, SETD9, SFXN5, SGCZ, SGF29, SGPP2, SGSH, SGSM1, SH2D5, SH3BGRL, SH3D19, SH3GLB2, SH3RF3, SHC1, SHFL, SHISA4, SHOX2, SHQ1, SIAH3, SIDT2, SKAP1, SLC10A3, SLC10A4, SLC11A1, SLC16A10, SLC16A14, SLC18A2, SLC18A3, SLC1A5, SLC25A13, SLC25A19, SLC25A32, SLC25A37, SLC25A43, SLC25A44, SLC29A1, SLC29A4, SLC32A1, SLC35A2, SLC35E1, SLC38A12, SLC39A11, SLC39A6, SLC39A7, SLC3A2, SLC44A2, SLC44A3, SLC50A1, SLC7A2, SLC7A5, SLC7A6, SLC8A2, SLCO5A1, SLITRK6, SMARCA1, SMARCA2, SMARCA4, SMARCB1, SMARCD1, SMDT1, SMIM1, SMIM7, SMKR1, SMN1, SMYD3, SNCG, SNRNP35, SNTA1, SNTG1, SNX17, SNX6, SNX7, SOAT1, SOCS7, SORCS2, SORL1, SOX1, SOX15, SOX4, SP8, SPACA9, SPAG7, SPAST, SPATA17, SPATA2, SPATC1L, SPEG, SPIN2B, SPINT2, SPMIP8, SPOCK1, SPR, SPSB1, SPTAN1, SPTSSB, SPTY2D1, SQOR, SRCIN1, SRP14, SRP72, SRRM2, SRRM4, SSBP4, ST18, ST3GAL1, ST7, STAMBPL1, STARD13, STAT4, STAT5A, STAT6, STEAP2, STEAP3, STIP1, STK24, STK32B, STK32C, STK38L, STK40, STMN2, STMN4, STMP1, STN1, STX2, STX8, SUCO, SULF1, SULT1A1, SUMF2, SUMO2, SUPT7L, SVIL, SWT1, SYCE1L, SYNGAP1, SYNJ1, SYT1, SYT13, SYT2, SYT5, SYT7, SYTL4, TAC3, TACR1, TADA2B, TAF9, TALDO1, TAMALIN, TANC1, TAP2, TARS2, TASOR2, TBC1D22B, TBC1D4, TBC1D8, TBK1, TBX3, TCAP, TCEA2, TCEAL4, TCEAL7, TCF19, TCF25, TCHH, TCN2, TDRKH, TECTA, TEF, TENM1, TEX14, TFAP2E, TFAP4, TFCP2, TGFB1, TGFB1I1, THEM4, THOC3, THOC7, TICAM2, TIMM13, TIMM17B, TIMM21, TIMP2, TIMP3, TLCD1, TLCD2, TLE1, TLE2, TLE3, TLE6, TMBIM4, TMC6, TMEM127, TMEM132B, TMEM132C, TMEM160, TMEM164, TMEM169, TMEM18, TMEM182, TMEM184C, TMEM186, TMEM200A, TMEM219, TMEM255A, TMEM255B, TMEM258, TMEM35B, TMEM53, TMEM54, TMEM59L, TMEM87A, TMEM91, TMF1, TMIE, TMLHE, TMOD1, TMSB10, TNFAIP1, TNFAIP8, TNFSF12, TNNT1, TNRC18, TNRC6C, TNS1, TNS3, TNXB, TOMM40, TOP1, TOX, TP53I11, TPGS1, TPGS2, TPM4, TPRKB, TRAF2, TRAF5, TRAPPC2L, TRAPPC6A, TRIB3, TRIM26, TRIM39, TRIM66, TRIM71, TRMT1L, TRMT61A, TSACC, TSPAN15, TSPAN18, TSPAN31, TSPAN9, TSPO, TSPYL5, TTC12, TTC23, TTC38, TTC39C, TTC7B, TTC9B, TTI2, TUBA1A, TUBA1B, TUBB, TUBB2B, TUBB3, TULP3, TUNAR, TXNL4B, UACA, UAP1L1, UBAP1L, UBE2E1, UBE2E2, UBE2L6, UBE2QL1, UCHL1, UCKL1, UFC1, UFSP2, ULK4, UMAD1, UNC5A, UNC80, UNG, UNKL, UPB1, UPF3A, UPK3BL1, UQCC2, UQCRC1, USF2, USP1, USP15, USP36, USP42, USP49, UTP15, UTP25, UTS2, UXT, VAMP5, VASH1, VASH2, VASN, VAT1, VAX2, VEGFB, VEGFC, VGLL4, VMP1, VPS28, VPS35L, VPS37A, VSTM2L, VWA3B, VXN, WASF2, WASHC2A, WASHC2C, WASHC3, WASHC4, WDCP, WDPCP, WDR13, WDR18, WDR37, WDR45, WDR59, WDR73, WDR74, WDR75, WDR83OS, WDR86, WDR90, WDSUB1, WHAMM, WIPI1, WNT7A, WRN, WWTR1, XPOT, XRCC1, XRCC4, XRN2, YOD1, YPEL1, YPEL3, YRDC, YWHAE, ZBED8L, ZBTB46, ZBTB49, ZC2HC1C, ZC3HAV1, ZEB1, ZEB2, ZFAND2B, ZFHX3, ZFP28, ZFP90, ZFPM2, ZMPSTE24, ZMYM5, ZMYM6, ZMYND10, ZNF177, ZNF18, ZNF184, ZNF202, ZNF222, ZNF23, ZNF233, ZNF234, ZNF248, ZNF25, ZNF280D, ZNF300, ZNF32, ZNF331, ZNF347, ZNF354B, ZNF354C, ZNF362, ZNF367, ZNF398, ZNF404, ZNF41, ZNF414, ZNF417, ZNF423, ZNF428, ZNF439, ZNF443, ZNF454, ZNF461, ZNF467, ZNF468, ZNF471, ZNF473, ZNF501, ZNF516, ZNF518B, ZNF519, ZNF527, ZNF547, ZNF550, ZNF556, ZNF559, ZNF563, ZNF570, ZNF571, ZNF580, ZNF582, ZNF584, ZNF595, ZNF597, ZNF598, ZNF658, ZNF665, ZNF667, ZNF677, ZNF680, ZNF695, ZNF70, ZNF700, ZNF701, ZNF703, ZNF708, ZNF717, ZNF724, ZNF730, ZNF737, ZNF761, ZNF787, ZNF804A, ZNF81, ZNF816, ZNF827, ZNF829, ZNF883, ZNF93, ZSCAN32
Column: 41467_2025_67725_MOESM7_ESM.xlsx-Suppl_Data_5_-_DEGs-MN

Genes (730): AAMDC, ABCA1, ABCA5, ABCA8, ABCC9, ABHD14A, ACAA1, ACKR3, ACOT11, ACSF3, ACTL8, ACTN1, ADAMTSL1, ADCY3, ADD3, ADM, ADSS2, AGT, AK4, AKAP10, ALCAM, ALDH2, ALDH5A1, ALDH9A1, ALDOC, AMER2, ANGEL2, ANKS1B, ANLN, ANXA2, ANXA6, AOPEP, APC2, ARHGAP12, ARHGAP39, ARK2N, ARRDC4, ASCL1, ASF1B, ATP11C, ATP6V0C, ATP8A1, ATXN7L1, AZU1, B2M, B3GALT4, B3GAT2, B4GALNT4, BACE2, BAZ1A, BAZ2A, BCAT1, BCL11B, BDH2, BEX2, BEX3, BEX4, BEX5, BLOC1S1, BMERB1, BOK, BORCS7, BRI3, BRIP1, BUB1B, BUB3, C18orf32, C1D, C1orf226, C1orf56, C6orf52, CA11, CACNG4, CALCA, CAMK1, CAMK4, CAPS, CARD16, CC2D2A, CCDC126, CCDC137, CCT7, CD84, CDC20, CDC45, CDC6, CDH2, CDHR3, CDO1, CEBPZOS, CELF2, CENPW, CEP41, CES4A, CFAP410, CFAP90, CFAP92, CFAP96, CHCHD2, CHGB, CHN1, CHRNA5, CIT, CKAP4, CKS1B, CKS2, CLDN3, CLEC11A, CLTA, CLU, CMBL, CMC4, CMPK1, CMTR1, CNTNAP3B, COLEC12, COMMD3, COMTD1, CPAP, CPE, CPQ, CPVL, CRABP1, CRABP2, CRB2, CRIP1, CRYZ, CST3, CTDSPL2, CTNNB1, CTSL, CTSV, CUTA, CXCR4, CYB561A3, CYP46A1, DBNDD2, DCAF8, DCDC2, DCTD, DECR1, DEMA1, DERL3, DGCR6, DGKH, DHCR24, DHRS3, DIAPH2, DIPK1A, DKK3, DNAJC12, DNAJC4, DNAJC9, DNPH1, DOCK1, DOK5, DPF3, DPP10, DPPA4, DRC12, DRC4, DTHD1, DTX2, DUSP10, DYNLL2, DYRK4, E2F1, E2F8, EBP, EBPL, ECHDC2, EDEM2, EEF1AKMT3, EFNB1, EGR1, EIF2D, EIF4B, EIF4EBP3, ELMO1, ELOVL6, EME1, EMP1, ENHO, ENO1, ENO2, ENTPD7, EPB41L5, EPHB6, EPHX2, ERI1, ERICH3, ESPN, ETFRF1, ETV6, FAM111B, FAM133B, FAM13C, FAM171A2, FAM171B, FAM174B, FAM229B, FAM241B, FANCA, FANCI, FAT1, FBL, FBLN1, FCF1, FDX1, FEZ1, FGF12, FHL1, FIS1, FKBP5, FLRT3, FPGT, FRAT2, FREM1, FRZB, GABARAP, GABARAPL2, GALNT18, GANAB, GAREM2, GFPT2, GINM1, GINS4, GJC1, GMPR2, GNG4, GNL2, GNPTG, GOLIM4, GOLT1B, GPM6A, GPM6B, GPR143, GPR155, GPR171, GPR37, GREB1, GRID2, GSTA4, GSTM4, GSTT2B, GSTZ1, GUCA1B, GXYLT1, GYPC, H3C2, HADHB, HBD, HCFC1R1, HDLBP, HEBP1, HEPACAM, HEPN1, HEXA, HEY2, HIBCH, HIGD2A, HIP1, HK2, HMGN3, HNRNPH3, HOXA1, HOXA4, HOXA5, HOXA7, HOXB1, HOXC4, HOXC5, HOXD3, HOXD8, HS6ST1, HSD11B1L, HSD17B12, HSD17B14, HSPA1A, HYI, IARS1, ID1, ID2, IDH1, IDNK, IFT140, IGF2BP1, IGFBP5, IMPA1, INSR, ISCU, ITIH5, JADE3, JAM2, JMJD1C, KAT2B, KCNAB3, KCNB2, KCNK12, KCNMB4, KCTD10, KIAA1549, KIF11, KIF13A, KIF15, KIF5C, KISS1R, KLF10, KLHL2, KLHL3, KLHL5, KRT19, LAMP5, LANCL2, LARP1B, LARS2, LCLAT1, LDLRAD3, LEPROT, LETMD1, LIG1, LMNB1, LMO1, LOX, LRATD2, LRP1, LRP5, LRP8, LRRC10B, LRRC75A, LRRTM3, LTBP3, LY6H, LYG2, LYPD1, LYSMD2, MAD2L1, MAL, MAP3K13, MAST4, MASTL, MBP, MCM3, MCM6, MEGF8, MEIS2, METTL1, MFSD1, MGST2, MIER3, MIS18A, MORC4, MORN2, MPC2, MPP2, MPPED2, MPRIP, MRPS10, MRPS6, MSRA, MSX1, MT-CO1, MT-CO2, MT-CYB, MT-ND3, MT-ND4, MTFP1, MTURN, MTUS1, MUSTN1, MVD, MXRA7, MYCN, MYD88, MYL6B, NASP, NAT10, NAV2, NCAPG2, NCAPH, NCK2, NDUFB5, NEFH, NEFM, NEK2, NFATC4, NFIX, NHSL1, NIPSNAP2, NKD1, NKTR, NLRP2, NME5, NNT, NOA1, NOC4L, NOLC1, NOM1, NOP58, NOS1AP, NPC2, NPIPB15, NPL, NR2F1, NRCAM, NREP, NRGN, NRIP1, NRP1, NSG1, NSUN4, NTPCR, NUBP2, NUDCD1, NUDT21, NUP210, NUP98, NXPE3, NXPH2, OPHN1, OPRK1, OXNAD1, P4HA2, P4HA3, PACRG, PASK, PAX8, PBX4, PC, PCBD2, PCDH7, PCDHA12, PCDHGC3, PDE3B, PDE8B, PDGFD, PDK1, PDK2, PDLIM4, PDPN, PDRG1, PDZRN4, PEG3, PFDN5, PFKP, PGF, PGK1, PGLS, PGM2, PI16, PID1, PIGP, PIP4P2, PLAAT3, PLAGL1, PLCG2, PLD1, PLEKHA5, PLEKHG5, PLP1, PLSCR4, PMAIP1, PNN, PNPLA3, POFUT2, POLD3, POLQ, POLR2A, POLR3H, POMZP3, PON2, POU5F1, PPAN, PPAT, PPDPF, PPM1L, PPP1R14A, PPP2R2C, PPP4R4, PRDX3, PRICKLE1, PRR7, PRRT2, PSMB10, PSPH, PTBP2, PTDSS2, PTGES2, PTGR1, PTK2, PTN, PTPRA, PTPRK, PTPRN2, PTPRO, PTPRT, PYURF, QRSL1, RABGGTB, RACGAP1, RAI14, RAPGEF6, RARB, RASSF5, RBBP8, RBFOX1, RBPMS, REC8, REEP1, RENBP, RERG, RESF1, RFC4, RFLNA, RFWD3, RGS12, RGS4, RHCE, RHOBTB3, RIBC2, RIC3, RNASEK, RNASET2, RNF123, RNF13, RNF130, RNF146, RNF175, RNF212, RNF24, RPL10, RPL39L, RPL5, RPS10, RPS12, RPS4X, RPS6KA2, RRAGB, RRM1, RRN3, RSPH14, RSPO3, S100A6, SALL3, SAR1A, SAT2, SCAF8, SCD, SCD5, SCPEP1, SCRG1, SDHAF1, SDK1, SELENBP1, SELENOP, SELENOW, SEMA6C, SERF1A, SERP2, SERPINF2, SERPINH1, SERTM1, SESN2, SEZ6L2, SFRP1, SFRP2, SFXN1, SFXN4, SFXN5, SH3BGRL, SHCBP1, SHISAL1, SHOX2, SKP1, SKP2, SLC16A3, SLC24A2, SLC25A1, SLC25A44, SLC25A6, SLC2A1, SLC2A13, SLC31A1, SLCO3A1, SLIT2, SLITRK5, SMIM19, SMN1, SNCG, SNN, SNRNP48, SNRPB, SNX15, SNX32, SOCS5, SOX1, SOX4, SPATA7, SPP1, SPTBN1, SPTSSB, SRP14, SRSF1, SRSF3, SRSF7, SRY, STAT2, STC1, STK32C, STMN3, STOML1, SULF2, SUMF1, SVIL, SYNCRIP, SYNDIG1, SYNPR, SYT1, TACR1, TAFA4, TCEAL1, TCEAL3, TCEAL4, TCEAL7, TCFL5, TENM4, TF, TFF3, TGM2, THOC3, THRA, TIMM10, TIMM10B, TIMP2, TK1, TMC5, TMEM11, TMEM130, TMEM163, TMEM191B, TMEM230, TMEM243, TMEM41B, TMEM54, TMEM98, TMX4, TOX, TPGS1, TPM2, TPPP, TRA2B, TRAF3IP2, TRANK1, TRAPPC2L, TRIM22, TRIM36, TRIM69, TRIT1, TSC22D3, TSPAN2, TSPAN5, TSPAN6, TSPO, TTPA, TUBB2A, TUNAR, TXLNB, TXNDC5, TXNIP, U2AF1, UBB, UBE2J1, UBL3, UBQLN1, UBR4, UFC1, ULK4, UQCRB, UROD, UROS, USF2, USP49, USPL1, UTP6, VASH2, VEGFB, VGF, VIM, VRK1, VWC2, WARS1, WASF3, WDCP, WDR45B, WDR54, WDSUB1, WLS, WSB1, XPO1, YPEL3, ZC3H18, ZCCHC2, ZFHX3, ZFP28, ZFTRAF1, ZHX3, ZNF106, ZNF177, ZNF248, ZNF32, ZNF358, ZNF428, ZNF436, ZNF471, ZNF487, ZNF502, ZNF559, ZNF580, ZNF583, ZNF587, ZNF667, ZNF677, ZNF706, ZNF749, ZNF778, ZNF830, ZNF84, ZSCAN5A, ZWINT, ZZEF1
Column: 41467_2025_67725_MOESM7_ESM.xlsx-Suppl_Data_5_-_DEGs-pFP

Genes (319): ABCA1, ABCB7, ABCG1, AFF3, AFMID, AHDC1, AHR, AHRR, AMACR, AMIGO2, ANKRD13B, ARL17B, ARRDC4, ASCL1, ATF7, ATN1, ATP1A2, B3GNT2, BAG2, BCO2, BDH2, BEX5, BICDL2, BMF, BMPR1B, BPHL, C11orf87, C8orf34, CACNB1, CAMKMT, CASP8AP2, CASP9, CCDC157, CCDC180, CCT7, CD40, CDC20, CDC42EP1, CDH4, CDKN1C, CDKN2AIP, CENPP, CEP162, CFAP418, CFAP43, CHCHD2, CHCHD5, CHL1, CHML, CHPF, CMBL, CMIP, COL4A2, CPSF6, CRABP1, CRB2, CRYBG3, CRYZ, CUL7, CYB5D2, CYGB, CYP4V2, DAZAP1, DDX11, DES, DGCR6, DHFR2, DIRAS3, DLG3, DLG5, DNAH11, DOT1L, DPP6, DPYSL5, DUSP4, E2F3, EBF4, EBPL, EDRF1, EEF1A1, EFNA2, EFNA4, EME1, EOLA2, ESCO1, ETV2, EVA1A, FAAP24, FAHD2B, FAM50B, FEN1, FOXD1, FOXN3, FST, FUOM, FXYD1, GCK, GINS4, GIT1, GJA1, GPN2, GPR173, GPR20, GPR37L1, GRID2, GYPC, H1-0, H2AC11, HBD, HFM1, HIF3A, HIGD2A, HMMR, HNRNPA1, HNRNPM, HOXC6, HOXD1, HSF4, HSPA1A, HSPA2, HYI, IDH1, IFI27L1, IFITM3, IFT70A, IL11, IL17RD, INPP1, INSC, INTS1, IRX2, IRX3, JUND, KCNIP1, KCNK12, LAMP5, LAYN, LIF, LMOD3, LPCAT2, LRP1, LSAMP, LSMEM1, LUM, LY6E, LY6H, MAD1L1, MAD2L2, MAP3K13, MAP7, MAP7D3, MBD4, MDK, MPST, MRPL54, MT-ATP6, MT-CO1, MT-CO2, MT-CYB, MT-ND4, MTSS1, MVB12A, MXRA8, MYL6B, MZT2A, NDUFA13, NDUFS4, NEK6, NHERF2, NKAIN4, NOP56, NUP98, PAFAH1B3, PAQR6, PARVB, PAX8, PBXIP1, PCCB, PCF11, PCIF1, PDCD4, PDE4A, PDLIM1, PDPR, PDZD11, PEMT, PERP, PGAP2, PGAP4, PI4K2B, PITHD1, PLAGL1, PLAT, PLCG2, PLCH2, PLP1, PMAIP1, POU5F1, PPDPF, PPL, PRKAG2, PRPH, PRR7, PTN, PTPRJ, PTRHD1, PTX3, PXDN, RAB31, RAB38, RAB4A, RAB8B, RACK1, RAPGEF1, REC8, RECQL5, RELL1, RHOBTB3, RHOU, RIBC2, RNF168, RNF6, ROR1, ROR2, RPL12, RPS19, RPS24, RPS4X, RSF1, SAP30L, SCG5, SDCBP2, SDHAF1, SDK2, SELENOP, SELENOW, SEPTIN11, SERINC2, SERPINF1, SERPINH1, SETBP1, SGSH, SHC3, SIRT7, SLC19A1, SLC1A2, SLC25A26, SLC7A6OS, SMAGP, SMN1, SNAPC1, SNAPC4, SORCS1, SOX4, SP8, STMN4, SUGCT, SYNGR3, SYT1, TACR1, TAF3, TARS1, TBC1D1, TBC1D20, TBX3, TCEAL7, TCF25, TDP1, THOC3, TIMP2, TLCD5, TMEM18, TMEM190, TNPO2, TRAF2, TRIM26, TRIM52, TRIM61, TRMT13, TRMT44, TSPAN5, TSPAN6, TTC39C, UBE2G1, UBE2L6, UQCRB, WDR73, WDSUB1, WIPF1, WLS, WNT4, XRCC1, ZFP28, ZFP37, ZNF214, ZNF23, ZNF362, ZNF404, ZNF428, ZNF467, ZNF471, ZNF547, ZNF559, ZNF563, ZNF580, ZNF582, ZNF616, ZNF658, ZNF667, ZNF677, ZNF708, ZNF717, ZNF787, ZNF816, ZNF92, ZRANB3, ZSCAN32, ZSCAN5A, ZW10
Column: 41467_2025_67725_MOESM7_ESM.xlsx-Suppl_Data_5_-_DEGs-Progenitor

Genes (258): AAAS, ABCG1, ACTN2, ADGRF3, ADSS2, AFF3, AHNAK2, ALDH1L1, ALDH2, ANKRD13A, ANKRD36, ARMC3, ARMH1, BBLN, BCO2, BEX5, BOK, C1orf21, C1orf54, C2orf81, C3orf70, CCDC148, CCL2, CDC20, CDH4, CDKN1C, CENATAC, CERT1, CFAP410, CFAP418, CFAP46, CFAP52, CFAP54, CFAP74, CHCHD2, CHCHD5, CHCHD6, CHN1, CHPF, CLGN, CNOT6L, COL14A1, COX4I1, COX7A2, COX7C, CPVL, CXCL16, DAGLB, DCLRE1C, DDAH1, DGCR6, DICER1, DISP3, DLK1, DMAC1, DPPA4, DRAXIN, DRC4, DTL, EBPL, EDEM2, EDNRB, EEF1A2, EIF5, ELAVL4, FAM47E, FAM50B, FHAD1, FOXD1, FOXJ1, FXYD1, GABRB3, GADD45B, GASK1B, GGACT, GLI2, GUCA1B, GYPC, H2AC25, HBD, HEG1, HLA-DPB1, HNRNPM, HOXC5, HRK, HSPA12A, HSPA1A, HYDIN, IAPP, IFI27, IFITM3, IGBP1, IL17D, IRAK1, KCTD10, KIAA2012, KIF27, KLF15, KPNA1, LAMP5, LHFPL4, LURAP1L, LY6H, MAK, MAP3K13, MAP3K19, MBP, MCHR1, MCM3, ME3, MEGF10, MT-ND5, MT1E, MVB12A, MZT2A, NACA, NAV2, NBL1, NDUFA13, NDUFA5, NDUFS4, NKX6-2, NLGN4X, NME2, NOL11, NPPC, NUP88, OLIG1, OLIG2, OPRK1, PAX8, PCDHGC3, PCNT, PCYT1B, PDCD4, PEG10, PERP, PFDN5, PHLPP2, PHPT1, PI15, PIEZO2, PLAGL1, PLD5, PLXNA1, PMP2, POLR1D, POMZP3, POU5F1, PPDPF, PPL, PPP1R17, PPP2R3A, PROCR, PRPH, PRTN3, PTK2, PTN, PTPN3, PTRHD1, RAB4A, RALYL, RASGRP3, REC8, RHOBTB3, RIBC2, RIPOR3, RNF168, RPGR, RPL10, RPL11, RPL12, RPL19, RPL26, RPL28, RPL30, RPL34, RPL35A, RPL37, RPL39, RPL41, RPL5, RPL6, RPL7A, RPS10, RPS12, RPS13, RPS15A, RPS19, RPS23, RPS24, RPS27A, RPS3, RPS3A, RPS4X, RPS4Y1, RRAGD, RUBCNL, SANBR, SCOC, SDCBP2, SELENOP, SEPTIN11, SEPTIN3, SLC1A2, SMC5, SMDT1, SMN1, SORCS1, SORCS3, SOX3, SPEF2, SPOCK1, SRY, STEAP2, STMN2, STN1, SWAP70, TCEAL7, TEKT1, TF, THSD4, TIMM10, TLCD2, TMED1, TMEM132A, TNS1, TPD52L1, TRAPPC2L, TRMU, UBE3A, UHRF1, UQCRB, UQCRH, USP44, WASF2, WDR5B, ZCCHC8, ZFP28, ZMYND10, ZMYND8, ZNF300, ZNF433, ZNF471, ZNF518B, ZNF559, ZNF582, ZNF586, ZNF593, ZNF607, ZNF620, ZNF667, ZNF677, ZNF708, ZNF717, ZNF718, ZNF789, ZWILCH
Column: 41467_2025_67725_MOESM7_ESM.xlsx-Suppl_Data_5_-_DEGs-Astroglia

Genes (126): ANP32B, ARC, ARRDC4, BEX1, C11orf96, CALB1, CALCRL, CBFA2T2, CBLN4, CBX6, CCT7, CDH8, CEBPZOS, CHCHD2, CHGB, CITED1, COMTD1, COQ5, CRTAC1, CTNNA1, DIO3, DNAJC15, DPP6, DYNLL1, EEF1B2, EIF5A, EPHA7, FAM162A, FAM181B, FAM50B, FAM53C, FOS, GADD45GIP1, GCHFR, GPC6, H4C3, HDDC2, HDIP1, HDLBP, HELZ2, HES6, HOXA3, HOXA4, HOXA5, HOXB4, HOXB5, HOXB6, HOXB8, HOXC5, HRAS, HSPA8, IGFBP2, ITGB1BP1, ITGB8, KHDRBS3, LDHA, LMLN, LPIN2, LRRC4C, LRRC75A, MAP3K13, MCL1, METRN, MIMS2, MOAP1, MRPS18B, MT-ATP8, MT-ND1, MT-ND2, MT-ND4L, MTPN, MTURN, MYL6B, NCS1, NDUFB1, NDUFS3, NEFM, NES, NPIPB15, NRN1, NRXN2, OXCT1, PAM, PCP4, PEG10, PEG3, PGAM2, PIK3R1, PNN, PRR13, RAB3B, RAC3, RALY, RBP4, REX1BD, RFK, RNF175, RNF212, ROCK1, RPRM, RTN1, SMS, SNCA, SNX16, SNX5, SOX9, SPOCK1, SYT5, TAC1, TCEAL5, TCEAL7, TMED9, TMEM158, TP53I3, TSHZ3, TTC39C, TXNIP, UBE2V2, UPK3BL1, ZBTB20, ZNF410, ZNF536, ZNF605, ZNF667, ZNF677, ZNF83
Column: 41467_2025_67725_MOESM7_ESM.xlsx-Suppl_Data_5_-_DEGs-V2b

Genes (114): ADCYAP1, ALKBH3, ARL4A, ASIC4, ATP8A1, B3GALT2, B3GAT2, BCL11B, BLCAP, BPHL, C1QL1, CA8, CHCHD2, CHCHD5, CNTN6, COL18A1, COL6A2, CRACR2B, CSMD3, CYB5D2, DACH2, DGCR6, DGKE, DLG2, DPP10, DYNC1I1, FAM50B, FJX1, FKBP1B, FOXP2, FSTL5, GCHFR, GNG8, GPM6A, GRID2, GRIN2D, H1-0, HBD, HDDC2, HLA-A, HOXA3, HOXB4, HOXB5, HS3ST1, HYI, IFITM10, IGFBP2, IL1RAPL1, KLHL1, KMT2E, KPNA2, LRRC3B, LRRC4C, LRRN3, LUZP2, MAP3K13, ME3, MOAP1, MTAP, NEBL, NINL, NOVA1, NRXN1, NXPH1, OPRM1, PALLD, PCP4, PEG10, PGK1, PHGDH, PLAGL1, PLIN2, POU3F3, POU5F1, PTGR1, PTK2, PTPRK, PTPRT, PYCR2, RAB3B, REC8, RIOK2, RNF168, RNF212, SDC2, SFXN4, SOX9, SPOCK3, SST, ST18, SV2C, SYNPR, SYT4, TCF7L2, TMEM132B, TMEM191B, TNFSF9, TNNI3, TNNT1, TOX, TOX2, TP53I3, TRHDE, TRIT1, TUBA1A, UNC5A, WNT7A, ZNF280D, ZNF300, ZNF354C, ZNF471, ZNF559, ZNF667, ZNF677
Column: 41467_2025_67725_MOESM7_ESM.xlsx-Suppl_Data_5_-_DEGs-V2a

Paper: PMC12847787 (part 1 of 5)
